Paper: PMC9715646 (part 4 of 4)
Gene lists read by software from the paper's tables and supplementary files (Rummagene). Names were converted to human gene symbols, whatever the organism studied; row order is not kept.

Column: 41467_2022_35089_MOESM5_ESM.xlsx-TPC1-Unnamed_5
Caption: It has been previously demonstrated that small molecule inhibitors of MDM**2**  Supplementary Data 2
Genes (30): IFNG, TRIB3, DDIT3, NUPR1, EIF2AK4, AR, SP1, TSC2, HGF, HRAS, UCP1, EGF, MTOR, NFE2L2, WNT3A, IL1B, TREM1, PPARG, GNE, TP53, CEBPB, ALDH2, ACOX1, ATF4, EIF2AK3, TGFB1, IL10, ESR1, HIF1A, IGF1

Column: 41467_2022_35089_MOESM5_ESM.xlsx-TPC1-Unnamed_9
Caption: It has been previously demonstrated that small molecule inhibitors of MDM**2**  Supplementary Data 2
Genes (291): CDK1, LCN2, NUPR1, RHOC, NOD2, TFAP4, HDAC1, HIF1A, INHA, TAL1, MAP2K3, CDKN1C, PRKCA, RBL1, SMAD4, CD40, TREM1, HNF4A, TRIB3, EFNA4, GNAI3, ELF4, BNIP3L, EIF2AK4, SOCS6, F2, ING1, CSF2RA, TRAF2, RARA, ANXA2, LIPG, CAMP, BTRC, PRKCD, ALB, SATB1, PMP22, STAT1, FOXC2, APC, CDKN1A, TCF3, UXT, EIF2AK3, PF4, PML, EIF4G1, ETS1, STAT5B, PIN1, TASP1, TERT, RB1, IFNG, MYC, ZBTB33, SHH, EFNA1, AMER1, FOXP3, STAT4, DDIT3, PRTN3, ESR1, FOXO4, JUNB, PLCE1, MEF2D, TGM2, NEDD9, NCOA3, SMARCA4, TLR9, MAP3K5, CBX7, LIN9, ACTL6A, RASSF6, FOXL2, UCP1, MYBL2, TCF4, MAP2K6, TOB1, REV1, RBL2, EIF3E, CSF2, RABL6, IL7, RNASEH2B, HOXB9, FOXM1, KAT6A, HYAL1, CLU, MAP2K4, RASSF1, TICAM1, ZNF281, ITGB4, CD24, TP63, UGCG, TP73, TP53, C5, TGFBR1, CDK2, CFLAR, IL31, ANGPT2, MAX, SMAD7, FADD, SREBF2, HELLS, ESR2, STAT6, IRF8, BCAS2, BAG6, CD38, PTGER1, PHF1, IL2, SOX4, CHEK1, DYRK1A, MDGA2, MGAT5, EP400, SPARC, IL32, RIPK1, BRD4, NOC2L, CEBPD, BCL6, MITF, CXCR4, NELFE, PARP1, PTHLH, SMO, NGF, CREB1, CCNE1, IKBKB, PDPK1, ACTB, IFNA2, MBD2, IFNB1, THRB, TOPBP1, IL1B, CIP2A, ATF4, SMOC2, FASN, UBR5, EFNA5, SHC1, HGF, WWOX, ECSIT, ACVR1C, ERBB2, NLRP3, TYROBP, IL1A, KDM5B, E2F3, TGFBR2, RACK1, E2F1, EFNA2, TP53BP2, LPAR1, GATA1, MAP3K8, CSE1L, EFNA3, CAT, NELFA, ANLN, E2F2, BAG1, IKBKG, PYCARD, NRIP1, VCAN, TFDP1, TAC1, IL24, MAP3K1, CCNK, CDK5R1, MTA1, MYB, CHD7, PTPN11, BRD7, CHEK2, RUNX2, IL17A, LGALS8, CXCL12, NELFCD, ERVW-1, RCAN1, TP53INP1, IRF1, EGFR, BMI1, TGFA, NOX4, NR4A1, HSPB8, TNFSF13, TGFB1, MYCN, NELFB, MDM4, AKT1, GSK3B, CYP1B1, LATS2, SLC29A1, PIK3R1, CAMK2N2, ACVRL1, CEBPA, EGR1, CREM, IFI16, CYBA, CSF1, EIF2AK2, DAXX, EP300, SMARCB1, TNF, ARID1A, S100A6, DUSP5, NTRK2, RELA, E2F6, NFYA, MED15, URI1, PRNP, PTPRJ, FOXO3, TBX2, BRCA1, PRKAA2, PTGER2, NDUFA13, TNFRSF1A, ATF3, SMARCA2, SMAD3, ETHE1, MAPK14, WNT3A, CCL3, GNE, BTC, ZFP36, SOX10, CD40LG, LIN28A, PAX8, CDKN2A, EWSR1, AREG, TOP1, CCND1, NUMB, AURKB, HRAS, MED1, PPP1R13B, MAPK7, E2F4, NFIL3, CHD4

Column: 41467_2022_35089_MOESM5_ESM.xlsx-TPC1-Unnamed_13
Caption: It has been previously demonstrated that small molecule inhibitors of MDM**2**  Supplementary Data 2
Genes (296): FOXO3, NELFB, JUNB, F10, IL1A, CSF1, MAP3K14, MAP2K3, PTPRJ, MIF, EREG, ARHGAP21, PRKCA, HOXA10, NGF, PRKCD, BMP6, KITLG, SMAD3, ELF4, MFN2, ICAM1, STAT1, ACOX1, NUPR1, AKT1, NFAT5, YAP1, TGM2, TNFSF10, INHBA, TRAP1, C5AR1, RHOA, NR3C2, NFKB2, ECSIT, EIF4E, CCND1, TP53, CSF2, CORT, FOXL2, ELAVL1, CD40, EGR2, TXN, CXCR4, CCL5, FOXO4, CD28, KMT2D, IL15, F7, GH1, CYBB, GNE, IL1RN, PGF, SASH1, CYB5R4, TLR4, MAPKAPK2, UCP1, POU2F2, NFATC2, SMARCA4, IL6R, ZFP36, CD86, ALB, ESR1, EPAS1, HRAS, MDM2, MAP3K1, FOXO1, CD40LG, STAT3, MET, AREG, ERVW-1, TRAF6, IKBKG, SMAD1, NCK1, SAMSN1, PTGS2, PRNP, CEBPA, TLR5, NFKBIA, DDIT3, SYK, IL6, ALDH2, TBK1, BDNF, RPSA, IDO1, FOSL1, ERBB2, TIMP3, CFB, CREB1, ATM, IKBKB, KMT5B, IL33, SYVN1, HSPG2, KLF4, ATG7, FBXW7, TNFSF11, EBF1, IFI16, TNFSF13B, IFNA2, APOA1, SMARCB1, ATF6, POU5F1, VEGFA, GFI1, TICAM1, TP73, RELA, EIF2AK4, MAP2K5, RARG, MAP2K1, PTGER1, H1-6, TLR9, PRDM1, ALDH1A2, PIM1, IL1B, XBP1, TP63, SP3, POMC, LONP1, TNFRSF1B, MAP2K4, DUSP1, IL4, TNFRSF8, SELENOS, NFE2L2, IRF5, TAS1R3, IRF1, SP1, SCD, SHH, IL7, C5, MAP3K8, MYC, PPARG, SMAD4, CEBPB, TNFRSF1A, IL32, DACH1, PGR, PDPK1, PTH, IL5, LY6K, TMBIM6, TSC2, TNF, TGFBR2, NOX4, ANGPT2, CD36, AGT, BRD2, PLG, TLR7, PRKAA2, TRIB3, PLCE1, SUMO2, HMGB1, EGF, BCL6, REL, PPARGC1A, FGF2, CREM, STAT4, F3, XIAP, LGALS8, ATF4, TLR2, TERT, MYD88, ELK1, CIDEC, TAF4, IFNG, LYN, LGALS1, PPRC1, LIF, MAP2K7, NFATC3, CLDN7, CIP2A, EIF2AK3, CD38, HLX, OSM, CEBPD, NRG1, NFYA, AR, F2, F2RL1, IL17C, IL24, INS, EGFR, TGFBR1, ZBTB16, MTOR, RAF1, SPTLC2, PIAS1, TLR3, SUMO3, TGFB1, CR1L, RIPK2, MXI1, TRADD, TREM1, CBX7, PRKAA1, TFRC, TET2, TGFB2, PF4, NFKB1, PPP2CA, EZH2, CAMP, ANLN, IRF2, MAX, PRKCE, IL17A, IL1R1, CTNNB1, IRF8, HGF, SFTPA1, MAP3K7, LPAR1, HIF1A, EGR1, BMP4, GAST, MTTP, IL2, TGFA, EDN1, SREBF1, RELB, JUN, MAP2K6, F2R, NEDD9, CAT, CCN1, GDF2, MAPK14, ATF2, PIK3R1, IGF1, EIF2AK2, HNF4A, NOD2, IRAK4, TAC1, BTK, RETN, CHUK, MAPK7, SMAD2, IL3

Column: 41467_2022_35089_MOESM5_ESM.xlsx-K1-Unnamed_1
Caption: It has been previously demonstrated that small molecule inhibitors of MDM**2**  Supplementary Data 2
Genes (239): TP73, TNC, ING1, STAT1, E2F1, CKS1B, CXCR4, TBX2, ANGPT2, JAK2, STAT5B, DDIT3, CD40, CCNE1, ASXL1, REV1, MAPK1, PRKG1, IRF8, AMER1, MDM2, IGF2BP1, NGFR, EP400, IFNG, BCL2L1, FBXW7, IL6R, BRD4, PHF1, IL1B, NFATC2, PTGER4, CSF2, TGFB1, ATP7B, TNFRSF1A, ZFP36, RASSF3, HGF, TNF, TRAF2, PDPK1, OSM, SRSF3, E2F3, GATA1, ERN1, IGFBP3, FOXP3, NDUFA13, NELFCD, SOD2, EIF4G1, SMARCA2, LIN28A, HNF4A, PTHLH, PML, KDM5B, TNFAIP3, LRPAP1, IFNA2, BCL6, MEF2D, SIRT1, PIERCE1, MBD2, SPI1, CIP2A, LGALS1, TNFRSF13B, CD24, CCNK, SMOC2, RB1, UBR5, NFYA, MYC, RBX1, MED1, CEBPA, CASP3, LMNA, TAL1, DSP, SMARCB1, IL12A, NUMB, DKK1, RASSF6, HELLS, SPARC, SMAD7, AREG, OSMR, DYRK1A, KLF4, CSF1, LEF1, RABL6, ITGB2, BCL2L12, IL1A, PPARD, FOXM1, PIK3CA, SMAD4, LIN9, SULT2B1, TP53BP2, CDK9, APC, CD80, CDKN1A, LCN2, HDAC1, E2F2, CCND1, MYB, EFNA1, MAP3K14, IKBKB, TOPBP1, IFNB1, TP53, ESR1, ERVW-1, TOB1, MYOD1, DLL4, MGAT5, AGTR2, BRCA1, TRPC1, NGF, NRIP1, TASP1, ERG, NCOA3, CDKN2A, CAMP, RASSF1, NOX4, PRKCD, GLI1, STK11, CTR9, SHC1, PGR, FOXO3, PRKAA2, BAG6, NELFA, VEGFA, ERBB2, YAP1, MITF, IRF1, ZNF281, RACK1, IL17A, TAC1, HIPK2, TFDP1, SHH, HIF1A, EGF, INS, RELA, ANLN, GLI3, PPP1R13B, SKIL, AR, EGFR, S100A6, NLRP3, LATS2, CHD7, TCF3, PDCD1, BMP4, ATF3, SLC29A1, UXT, E2F6, TP63, NTRK2, DUSP1, SMARCA4, ACTL6A, MYBL2, PAX6, EWSR1, GLI2, CYP1B1, TNFSF10, RBL1, ANXA2, RBL2, ACTB, BAG1, TFRC, KAT6A, BNIP3L, IGF1, AURKB, PTPN11, GRP, HCAR2, PAX8, TFAP4, XBP1, MED15, MDM4, NELFE, IL18, ELAVL1, NUPR1, HYAL1, CHEK1, TGM2, NR4A1, WWOX, TP53INP1, FFAR3, PTEN, CHEK2, ESR2, MAPK14, IGFBP5, ZBTB33, SULF2, EIF3E, CAMK2N2, PTGER2, MXI1, RARA

Column: 41467_2022_35089_MOESM5_ESM.xlsx-K1-Unnamed_5
Caption: It has been previously demonstrated that small molecule inhibitors of MDM**2**  Supplementary Data 2
Genes (8): NGF, TP53, IL1B, IL6, CDKN2A, CREB1, EGF, TNF

Column: 41467_2022_35089_MOESM5_ESM.xlsx-K1-Unnamed_9
Caption: It has been previously demonstrated that small molecule inhibitors of MDM**2**  Supplementary Data 2
Genes (291): FOXM1, C3AR1, PYCARD, BAG6, AGA, NELFA, IL24, PLK2, IL1B, DCAF1, TOPBP1, CCNK, ALB, TP63, CKS1B, CBX5, RACK1, IKBKB, STAT5B, PDPK1, CDKN2A, IRF2, SEMA7A, PLG, TCF3, SEL1L, CD40, BCAS2, E2F2, HNF4A, PIN1, NCK1, CEBPE, ING1, MDM2, EIF3E, NDN, NFATC2, CLU, CHADL, IL1A, CHEK2, SPARC, PTEN, EIF4G1, OSM, MGAT5, EZR, STK11, UCP1, SRSF3, PRKCD, CSF2, NUPR1, NLRP3, TP53, SCD, BAG1, CCNE1, NUMB, PTGER2, CCND1, DYRK1A, IGFBP3, TP73, DSP, CDKN1A, PML, CYBA, FGF1, CDK8, GLI3, BRCA1, S100A6, F7, LBP, CFLAR, TBX2, MYB, TOB1, SOCS6, HSF1, ACTL6A, IFNB1, MAX, ITCH, NR4A1, NOC2L, BGN, CHEK1, NCOA3, SNAI2, INS, RBL2, S100B, TP53INP1, DAXX, HELLS, MYBL2, HIF1A, MAPK13, TGFA, MEF2D, AURKB, TRAF2, TGFBR2, APC, HGF, CEACAM1, ACTB, BCL6, LEF1, NRG1, CETP, GMNN, NELFE, MDM4, TAF4, DKK1, TRPC1, LMNA, LCN2, SMO, CREB1, CLTC, HAVCR2, ZBTB33, CAMP, CEBPA, PAX8, PAF1, INHA, POU4F2, IGF1, UBR5, SLC29A1, SMARCA4, IRF1, CIP2A, FFAR3, CYP1B1, CLEC4G, PAX6, ID3, EGF, BNIP3L, SMOC2, EIF2AK3, CD47, UXT, WNT5A, ATF4, NELFCD, PPARD, ATP7B, MAP2K4, GATA1, MAPK1, IGF2BP1, ALDH2, NPM1, NQO1, NELFB, ANXA2, ABCG1, EFNA1, AREG, C5, GABPB1, E2F1, ATF3, ERN1, GLI1, CDK12, TLR3, PTAFR, VEGFA, SFRP4, CERS5, IDO1, MAPK7, ELK1, RABL6, RUNX2, TFDP1, XBP1, MXI1, E2F3, PIK3R1, EIF2AK2, NLRX1, IL37, PTHLH, MAPK14, JUNB, MTPN, REV1, CDK5, TNF, HDAC6, EP400, SREBF2, PIK3CA, WNT3A, EPCAM, FOXL2, CHD7, PNN, MTDH, DDIT3, GABPA, EZH2, SULT2B1, WWOX, SKIL, BTRC, ERVW-1, MAP3K14, RBPJ, AGER, RB1, TFAP4, OSBPL8, RARA, FOXO3, TNFSF10, NPC2, INSR, ESR2, LIN9, IFNG, PRKAA2, RASSF1, LIN28A, TP53BP2, TRIB3, ESR1, HYAL1, NTRK2, KDM5B, KAT6A, IGFBP5, SULF2, COPS8, MYC, PDCD1, ZBED6, MED1, BCL2L1, BRD4, NDUFA13, ELAVL1, RETNLB, SMARCB1, MED15, SMARCA2, CD24, MAP2K7, EIF2AK4, MITF, E2F6, PHF1, ZNF281, TXNIP, TLR9, TASP1, TAL1, AMER1, PGR, RASSF6, IL7, CAMK2N2, CDKN1C, CAT, HCAR2, HOXA9, PIERCE1, EIF4E, EWSR1, RBL1, TNFRSF8, TREM1, RBX1, ANLN, FOXP3, RASSF3, NRIP1, LILRB4, SHH, CTNNB1, ERBB2

Column: 41467_2022_35089_MOESM5_ESM.xlsx-K1-Unnamed_13
Caption: It has been previously demonstrated that small molecule inhibitors of MDM**2**  Supplementary Data 2
Genes (24): UCP1, TP73, ALDH2, GNE, STAT1, IL2, EZR, AR, IFNA2, CSF2, PIK3R1, TP53, IL18, IL1B, NUPR1, IFNG, MYC, NRG1, TRIB3, ESR1, EIF2AK4, ATF4, TNF, APP
